Paper: PMC8078454
Source: Rummagene, which extracts columns of genes from supplementary tables. Genes are given as human symbols even where the study used another organism, and not in the table's order.

Column: medi-100-e25246.nxml--Unnamed_0
Caption: Univariate Cox and Kaplan-Meier analysis found that ABCC**2**  Prognostic analysis of ABCC family genes in lung adenocarcinomaVariablesABCC1Low expressionHigh expressionABCC2ABCC3ABCC4ABCC5ABCC6CFTRABCC8ABCC9ABCC10ABCC11ABCC12
Genes (12): ABCC12 ABCC11 ABCC2 ABCC10 CFTR ABCC1 ABCC9 ABCC3 ABCC4 ABCC6 ABCC5 ABCC8
